Paper: PMC8384904
Source: Rummagene, which extracts columns of genes from supplementary tables. Genes are given as human symbols even where the study used another organism, and not in the table's order.

Column: mmc5.docx-2-Types_of_Phosphorylation
Caption: S5_TablePost translational modifications. It includes results of methylation, phosphorylation and ubiquitination of the SLC6A4 protein
Genes (8): INSR, CHKA, PRKDC, ATM, EGFR, CSNK2A1, PRRT2, PRKG1
